Source: Rummagene, which extracts columns of genes from supplementary tables. Genes are given as human symbols even where the study used another organism, and not in the table's order.

Genes (6): PARP12 GAPDH IFITM3 ISG20 IRF7 IFIT1
Column: 12974_2023_2960_MOESM1_ESM.docx-0-Gene

Paper: PMC10792865
